Paper: PMC9124206 (part 3 of 4)
Gene lists read by software from the paper's tables and supplementary files (Rummagene). Names were converted to human gene symbols, whatever the organism studied; row order is not kept.

Column: 41419_2022_4940_MOESM6_ESM.xlsx-broad_H3K4me3-Linked_Genes-siNC_TGFβ
Caption: Dataset 3
Genes (615): ABCC3, ABHD2, ACBD5, ACTB, ACTG1, ACTN4, ACTR3, ADGRB2, ADGRG6, ADM, ADRB2, AFAP1, AHNAK, AHNAK2, AHR, AJUBA, AKAP12, ALDOA, ALKBH5, AMD1, AMOTL2, ANGPTL4, ANKMY1, ANKRD13B, ANKRD28, ANKRD34A, ANLN, ANP32A, ANPEP, ANTXR2, ANXA2, ANXA2R, ANXA5, AOPEP, APBB2, APP, ARF6, ARHGAP11B, ARHGAP21, ARHGAP29, ARHGAP5, ARHGEF2, ARID1A, ARID1B, ARL4C, ARRDC3, ARSJ, ASPH, ATP2A2, AXL, B4GALT6, BAG3, BAIAP2, BAZ2A, BBC3, BCAR1, BCL10, BCL11A, BCL2A1, BCL2L1, BCL3, BCL6, BCL9L, BCOR, BHLHE40, BHLHE41, BIRC3, BMP5, BMP6, BORCS6, BPGM, BRD2, BRI3, BSG, BTG1, BZW1, CALM2, CAPN2, CASP8, CASZ1, CAV1, CBX3, CCDC106, CCDC47, CCDC85B, CCN1, CCNL1, CD44, CD59, CDC42EP3, CDCA4, CDK17, CDK2AP2, CDK6, CDKN1B, CDKN2C, CEBPB, CENPT, CEP170, CFL1, CHD2, CIB1, CIC, CIRBP, CITED2, CKS2, CLEC2B, CLIC1, CLIP4, CMIP, CNBP, CNDP2, COL18A1, COPS5, CPEB4, CRIM1, CRIP1, CSF1, CSNK1A1, CSNK1E, CTBP2, CTPS1, CYP1B1, DALRD3, DAXX, DDX5, DEPP1, DHX32, DKK1, DNAJB11, DNAJB6, DNMBP, DOT1L, DRD1, DST, DUSP1, DUSP5, DVL1, DYRK1A, EEF1A1, EEIG1, EEPD1, EHD1, EID3, EIF4A1, EIF4A2, EIF4G1, EIF4G2, ELK3, ELL2, ELOVL2, ENO1, EPAS1, EPHA2, ERF, ERRFI1, ETS1, EXOSC4, EXT1, EZR, F2RL1, FAAP100, FAM120C, FAM43A, FAM89B, FAT1, FBXO32, FDFT1, FEM1B, FGD6, FHL2, FKBP1A, FKBP2, FNDC3B, FOSL1, FOSL2, FOXA2, FOXC2, FOXD1, FOXL1, FOXO3, FRMD6, FRMD8, FSCN1, G6PD, GABARAP, GADD45A, GAPDH, GBX2, GCNT2, GEM, GGPS1, GIT1, GJC1, GNA11, GPBP1, GPRC5A, GRIN2D, GRK5, GSE1, GULP1, H2AC13, H2AC14, H2AC18, H2AC19, H2AC4, H2AC6, H2AC7, H2AZ1, H3C10, H3C2, H3C4, HAPSTR1, HCFC1R1, HDGF, HERC4, HES1, HES7, HEXIM1, HIF1A, HIVEP1, HMGA1, HMGA2, HNRNPA1, HNRNPA2B1, HNRNPF, HNRNPH1, HNRNPH3, HNRNPL, HNRNPU, HOXB2, HOXB3, HOXB6, HOXB8, HOXC11, HOXC9, HPCAL1, HSD17B8, HSP90AB1, HSPA1A, HSPA5, HSPA8, HSPG2, HUWE1, ID2, ID3, IER2, IER3, IER5, IER5L, IFFO2, IGF2BP1, IGF2BP2, IGF2BP3, IKBKG, INF2, ING1, ING2, INO80B, IRAK2, IRF2BP2, IRF2BPL, IRS1, ITGA2, ITGA3, ITGB1, ITGB5, ITPKB, ITPR3, ITPRID2, ITPRIP, JADE2, JMJD1C, JMJD8, JOSD1, JUN, KCNC3, KCNMA1, KCTD1, KCTD2, KIF3C, KLF10, KLF16, KLF4, KLF6, KLF7, KLHL14, KPNB1, KRR1, KRT18, KRT19, KTN1, LAMB1, LGR4, LIPG, LMNA, LRIG3, LRP11, LRP5, LRRFIP1, MACF1, MAFG, MAFK, MALL, MAML3, MAP3K20, MAT2A, MAT2B, MAZ, MBNL2, MBP, MCL1, MEF2C, MEGF9, MGAT5B, MICALL2, MICB, MIDN, MIER1, MLLT11, MLPH, MORF4L1, MORF4L2, MRPS6, MSL2, MT2A, MUS81, MYADM, MYBL1, MYC, MYEOV, MYL12B, MYO10, MYO1C, MYOF, MYPN, NABP1, NAT14, NCOR1, NDST1, NDUFB10, NEDD4, NEK6, NFAT5, NFE2L1, NFE2L2, NFE2L3, NFIL3, NFKBIA, NME4, NOP58, NPAS2, NPM1, NQO1, NR1H2, NR2F2, NR3C1, NRG2, NRIP1, NRP1, NT5C2, NT5E, NTSR1, NUAK1, NUAK2, OAZ1, OCLN, ONECUT3, PABPC1, PARD6B, PARP16, PAWR, PAX2, PCBP2, PCDH7, PCED1B, PCGF1, PDE4A, PDE5A, PDGFB, PEAR1, PER1, PFKFB2, PFN1, PHC2, PHLDA1, PICALM, PIM3, PITX1, PKM, PLAU, PLEC, PLEKHG3, PLK2, PLOD2, PLXND1, PMEPA1, PPARG, PPP1R10, PPP1R14A, PPP1R14B, PPP1R15A, PPP1R15B, PPP1R18, PRAG1, PRDM16, PRR13, PRRC2B, PRSS23, PSMB2, PSMB7, PSMC4, PTBP1, PTEN, PTGER4, PTGES3, PTMA, PTP4A2, PTPN14, PTPRK, PTTG1IP, PURB, PXN, PYGB, RAB26, RAB31, RABGGTB, RACK1, RAP1B, RAP2B, RARA, RASA3, RASAL2, RBFOX2, RBM15, RCC1, RERE, RGMB, RGS20, RHOF, RIN2, RIPK4, RNF44, RPL17-C18orf32, RPL23A, RPL27A, RPL3, RPL31, RPL4, RPL7, RPL8, RPLP0, RPS16, RPS18, RPS2, RPS4X, RTN4, RUNX1, RUSC1, S100A10, S100A11, S100A16, SATB2, SBNO2, SDC4, SEMA3C, SEMA4B, SERPINE1, SERTAD1, SETD5, SF3A2, SH2B3, SH3BP4, SH3RF2, SHB, SHC1, SHH, SIK1, SIN3A, SKIDA1, SLC12A7, SLC16A3, SLC1A5, SLC20A1, SLC25A37, SLC35F3, SLC38A1, SLC38A2, SLC4A2, SLC4A7, SLC7A5, SLCO4A1, SLK, SMAD3, SMAD7, SMC4, SMIM3, SMTN, SMURF1, SMURF2, SNAI1, SNX33, SOCS2, SOCS3, SOCS6, SOX4, SOX9, SP1, SPATS2L, SPINT2, SPRY1, SPRY2, SPRY4, SRRM2, SRSF3, SSH1, SSPN, STARD13, STAT5B, STC2, STIM2, STK17B, STUB1, STX1A, SVIL, SYNCRIP, SYNJ2, TAF1D, TBC1D8, TBCCD1, TBX1, TCF7L2, TFPI, TGFB2, TGFBR3L, TGIF1, THAP11, TLCD1, TLE3, TM4SF1, TMBIM6, TMEM51, TMUB1, TNFAIP2, TNFRSF10B, TNFRSF11A, TNFRSF1A, TNRC18, TNS2, TNS3, TOGARAM1, TPBG, TPM1, TRA2B, TRIB1, TRIB2, TRIM6, TRIO, TRNP1, TRPS1, TSC22D2, TUBA1C, TUBB, TUBB3, TXNRD1, U2AF2, UACA, UAP1, UBA1, UBASH3B, UBC, UBE2C, UBE2D3, UBE2E1, UBE2M, UGCG, UPP1, USP12, USP43, USP7, VCPIP1, VEGFA, VEGFC, VGLL4, VIM, VMP1, VPS37B, WEE1, WNK1, WTAP, WWTR1, YWHAQ, YWHAZ, ZBTB7A, ZC3H12A, ZCCHC14, ZCCHC2, ZFAND5, ZFHX3, ZFP36, ZFP36L1, ZFP36L2, ZFYVE28, ZIC2, ZIC5, ZMYND8, ZNF217, ZNF281, ZNF365, ZNF516, ZNF580, ZNF581, ZNF608, ZNRD2, ZXDB

Column: 41419_2022_4940_MOESM6_ESM.xlsx-broad_H3K4me3-Linked_Genes-siPHF13_TGFβ
Caption: Dataset 3
Genes (429): ABHD2, ACBD5, ACTB, ACTG1, ACTN4, ADGRB2, ADM, ADRM1, AHNAK, AKAP12, AKIRIN2, ALDOA, ALKBH5, AMD1, ANGPTL4, ANKRD13B, ANKRD28, ANKRD34A, ANLN, ANP32A, ANXA2, ANXA2R, AOPEP, AP2B1, APP, ARF6, ARHGAP11B, ARHGAP21, ARHGAP24, ARHGAP29, ARID1B, ARL4C, ARRDC3, ARSJ, ASPH, ATP2A2, BAG3, BAIAP2, BCL2A1, BCL2L1, BCL6, BCL9L, BCORL1, BHLHE40, BIRC3, BMP6, BORCS6, BRD2, BRI3, BSG, BTG1, BZW1, CALM2, CASZ1, CAV1, CBX3, CCDC106, CCNL1, CD44, CD59, CDC42BPA, CDK13, CDK17, CDK2AP2, CDK6, CDKN1B, CDKN2C, CFL1, CHD2, CHD3, CLEC2B, COL18A1, COMMD3-BMI1, COPS5, CPEB4, CRIM1, CRIP1, CSNK1E, CTBP2, CTPS1, CYP1B1, DALRD3, DDX3X, DDX5, DEPP1, DKK1, DNMBP, DUSP1, DUSP5, DVL1, EEF1A1, EEF1D, EEIG1, EEPD1, EHD1, EIF4A2, ELK3, ENO1, EPAS1, EPHA2, EPOR, ERRFI1, ETS1, ETS2, EXOC8, EXT1, F2RL1, FAAP100, FAM120C, FAM43A, FAM89B, FAT1, FBXO32, FEM1B, FGD6, FHL2, FKBP1A, FNDC3B, FOSL1, FOSL2, FOXA2, FOXC2, FOXL1, FOXO3, FRMD6, FSCN1, GABARAP, GAPDH, GATA2, GBA2, GBX2, GCNT2, GEM, GGPS1, GIT1, GPBP1, GPRC5A, GULP1, H2AC13, H2AC14, H2AC18, H2AC19, H2AC4, H2AC6, H2AC7, H2AZ1, H3C10, H3C2, H3C4, HADHB, HAPSTR1, HCFC1R1, HDGF, HERC4, HES1, HES7, HEXIM1, HIVEP1, HMGA2, HNRNPA1, HNRNPA2B1, HNRNPF, HNRNPH1, HNRNPH3, HNRNPL, HNRNPU, HOXB2, HOXB6, HOXB8, HOXC11, HOXC9, HSPA1A, HSPA5, HSPA8, HSPD1, HUWE1, ID2, IER2, IER5L, IFFO2, IGF2BP1, IGF2BP2, IGF2BP3, ING1, IRF2BP2, IRF2BPL, IRS1, ITGA2, ITGA3, ITGB1, ITPRID2, ITPRIP, JADE2, JAG1, JMJD1C, JOSD1, KCNMA1, KCTD1, KCTD2, KLF10, KLF16, KLF4, KLF6, KLF7, KLHL14, LGR4, LIPG, LMNA, LMO4, LRIG3, LRP11, LZTS2, MAFG, MAFK, MAML3, MAPK6, MAT2A, MAT2B, MAZ, MBNL2, MBP, MCL1, MICALL2, MICB, MIDN, MIER1, MLLT11, MORF4L1, MORF4L2, MSL2, MUS81, MYADM, MYBL1, MYC, MYEOV, MYO10, MYO18A, MYPN, NCEH1, NCOR1, NDUFB10, NEDD4, NFE2L2, NFE2L3, NPM1, NR3C1, NRG2, NRP1, NT5E, NTSR1, NUAK1, NUAK2, OAZ1, ONECUT3, PABPC1, PARD6B, PAWR, PAX2, PCGF1, PDGFB, PFKFB2, PFKP, PFN1, PHLDA1, PICALM, PITX1, PKM, PLAU, PLEC, PLK2, PMEPA1, PPARG, PPP1R15A, PPP1R15B, PPP1R18, PRAG1, PRDM16, PRDX1, PRSS23, PSMB2, PTBP1, PTEN, PTGER4, PTGES3, PTMA, PTP4A2, PTPN14, PTPRK, PTTG1IP, PXN, PYGB, RACK1, RAP2B, RASA3, RBFOX2, RBM15, RCC1, RGMB, RGS20, RHOF, RIN2, RIPK4, RNF44, RPL23A, RPL27A, RPL3, RPL7, RPLP0, RPRD2, RPS16, RPS18, RPS2, RRS1, RTN4, RUNX1, RUSC1, S100A10, SATB2, SDC4, SEC31A, SEMA3A, SEMA4B, SESN2, SETD5, SF3A2, SH2B3, SHB, SHC1, SHH, SIK1, SIN3A, SKI, SLC12A7, SLC16A3, SLC1A5, SLC20A1, SLC38A1, SLC38A2, SLC4A2, SLC4A7, SLC7A5, SLK, SMAD3, SMAD7, SMC4, SMURF1, SMURF2, SNAI1, SOCS2, SOCS3, SOCS6, SOX4, SOX9, SPAG4, SPESP1, SPINT2, SPRY1, SPRY2, SPRY4, SRSF2, SRSF3, SSPN, STC2, STIM2, STK17B, STPG1, SYNJ2, TAF1D, TBC1D8, TBX1, TCF7L2, TGFB2, TGFBR3L, TGIF1, TM4SF1, TMBIM6, TMEM51, TMUB1, TNFAIP2, TNFRSF1A, TNRC18, TNS3, TPM1, TRA2B, TRIB2, TRIO, TRPS1, TSC22D2, TSPAN5, TUBB3, UACA, UBC, UBE2D3, UBE2E1, UBE2M, UGCG, UGDH, USP43, USP7, VCPIP1, VEGFA, VEGFC, VGLL4, VIM, VMP1, VPS37B, WEE1, WNK1, WWTR1, YWHAQ, YWHAZ, ZBTB1, ZBTB10, ZC3H12A, ZC3H4, ZCCHC14, ZCCHC2, ZFP36, ZFP36L1, ZFP36L2, ZFTRAF1, ZIC2, ZNF217, ZNF365, ZNF516, ZNF580, ZNF581, ZNF608, ZNRD2

Column: 41419_2022_4940_MOESM8_ESM.xlsx-DEG_PACA-CA-ID
Caption: Dataset 5
Genes (440): A1CF, A2ML1, A4GNT, AADAC, ABCG5, ABCG8, ACE2, ACHE, ACKR1, ACMSD, ADH1C, AHSG, AIFM3, AIM2, AKR1C4, AKR1C8, ALB, AMTN, AMY2A, ANKRD1, ANKRD33B, ANKRD34B, ANPEP, ANXA13, ANXA8, ANXA8L1, AOX1, APCDD1L, APOB, AQP10, ARHGDIG, ARL4D, ARMC3, ARSI, ATP1A3, B3GNT6, BAAT, BAG2, BPI, BRSK2, BTBD16, BTNL8, C2orf72, C3orf70, C4BPA, C7orf57, C8G, C9, CACNB4, CALML5, CAMKV, CAPN12, CAPN6, CARD14, CASP5, CATSPERB, CBLIF, CCBE1, CCDC184, CCDC190, CCL20, CCL21, CCL24, CDH26, CDH4, CDX1, CEBPA, CEL, CELA2A, CFAP54, CFAP61, CFAP77, CFAP90, CFAP95, CGB5, CHRM1, CHRND, CIMIP1, CIMIP6, CITED1, CLCA2, CLCNKA, CLRN3, CLXN, COL11A2, COL28A1, COL4A6, COL8A1, CPA3, CPE, CPLX1, CPNE4, CPNE7, CPS1, CR2, CREB3L3, CSMD3, CSPG4, CST2, CWH43, CXCL10, CXCL13, CXCL9, CYGB, CYP3A7, DAPL1, DAW1, DDC, DLGAP1, DNAJC12, DPEP1, DPP10, DRC1, DRC7, DSC3, DSCAML1, DSG3, DZIP1L, EDA2R, EDARADD, EDN3, EEF1A2, ELAPOR1, EPHA3, EPHX2, ERBB4, EREG, ERICH3, EVPLL, EYA2, F2, F5, F7, FAM135B, FAM153A, FAM162B, FAM177B, FAM216B, FAM221B, FAM222A, FAT2, FCAMR, FCRL4, FFAR4, FGF11, FGF12, FGF13, FGFBP1, FGFBP3, FGL1, FMOD, FOXF2, FOXJ1, FRMD1, FXYD4, FYB2, G0S2, GALNT13, GALNT8, GARIN1B, GBA3, GC, GDF15, GFRA1, GJB6, GLDC, GLRA3, GLYATL1, GP2, GPAT2, GPD1, GPR87, GRIN1, GRIP2, GUCY2C, HABP2, HCAR2, HCAR3, HCN1, HDC, HES6, HLA-DQA2, HLA-DQB2, HMX3, HOXD10, HSPA6, HTR3A, HTR7, IDO1, IER3, IGF2, IL20RB, IL22RA2, INKA1, INSL4, IRX2, ISLR, ISX, ITIH2, ITIH4, ITLN1, ITM2A, IVL, IZUMO1, KANK4, KCNF1, KCNK10, KCNQ2, KCNQ3, KLF8, KLHDC7B, KLHL21, KLHL4, KLK1, KLK13, KLRF1, KRT14, KRT4, KRT5, KRT75, KRT81, KRTAP5-7, KRTAP5-8, LAIR2, LGALS7, LGALS7B, LGALS9B, LGALS9C, LHFPL3, LHFPL7, LIPK, LRRC19, LRRC26, LRRN4, LTBP2, LTF, LUZP2, LYPD3, MAT1A, MCOLN3, MEP1A, MESP1, MGAM2, MKX, MLXIPL, MMP9, MOGAT1, MOGAT3, MORN5, MS4A2, MSI1, MSMB, MT1A, MUC12, MUC19, MUC2, MUC3A, MYBPC1, MYH13, MYH4, MYH7, MYO1A, MYO7B, MYRFL, MYRIP, NALF2, NEB, NEURL1, NKX6-2, NLRP6, NLRP9, NRAP, NRSN1, NRTN, OCA2, OGDHL, OIT3, OLFML2A, OR10A4, OR52N4, ORM1, OTC, OVCH2, P2RX3, P2RY6, PADI3, PAMR1, PCDH18, PCDHA1, PCDHA11, PCDHA12, PCDHA13, PCDHA2, PCDHA6, PCDHA9, PCDHAC1, PCDHB1, PCDHGA4, PCDHGB1, PDIA2, PDK4, PDZK1, PEG10, PHF13, PHYHIPL, PKLR, PLA2G12B, PLA2G2A, PLA2G2F, PLA2G4F, PLD5, PLEKHD1, PLIN5, PODNL1, PON1, PON3, POSTN, PPIAL4G, PPP1R3G, PPY, PRLR, PRR16, PRR22, PSCA, PTCHD1, PTK7, RALYL, RGN, RRAD, RSPO2, S100A1, S100A2, S1PR3, S1PR5, SACK1A, SCGB1A1, SCN2A, SCN3A, SCUBE1, SDK2, SEMA3D, SEMG1, SERPINB13, SERPINB2, SERPINE2, SGSM1, SHC4, SHD, SI, SLC17A1, SLC17A4, SLC19A3, SLC1A3, SLC22A31, SLC26A9, SLC37A2, SLC38A11, SLC39A5, SLC6A19, SLC6A7, SLC7A9, SLC9A3, SLITRK6, SMC1B, SMIM1, SMOC1, SNCA, SNCG, SOAT2, SOX8, SPEF1, SPMIP6, SPSB1, SSTR1, STK33, STYXL2, SV2B, SVOPL, TAC1, TAC3, TAT, TBX10, TCERG1L, TECTB, TEKT1, TEKT2, TEKT3, TENM1, TERT, TEX11, TFF3, TGM3, TIMP3, TINAG, TLDC2, TLL2, TM4SF18, TM4SF5, TMC2, TMEM132B, TMEM179, TMEM253, TMEM40, TMPRSS11E, TNC, TNF, TNFRSF10C, TNFRSF11B, TNNT2, TNNT3, TOX2, TP63, TP73, TPPP2, TPSAB1, TPSB2, TRIM40, TRPC7, TRPM8, TSPEAR, TTLL2, TUBAL3, TWIST1, UGT2B7, UMODL1, UNC13A, USP17L7, VEPH1, VSNL1, VSTM4, VWA3A, WDR72, WNK2, WNK4, WNT11, WNT5A, ZBBX, ZBED2, ZDHHC11, ZNF114

Column: 41419_2022_4940_MOESM8_ESM.xlsx-DEG_PACA-CA-geneName
Caption: Dataset 5
Genes (436): A1CF, A2ML1, A4GNT, AADAC, ABCG5, ABCG8, ACE2, ACHE, ACKR1, ACMSD, ADH1C, AHSG, AIFM3, AIM2, AKR1C4, AKR1C8, ALB, AMTN, AMY2A, ANKRD1, ANKRD33B, ANKRD34B, ANPEP, ANXA13, ANXA8, AOX1, APCDD1L, APOB, AQP10, ARHGDIG, ARL4D, ARMC3, ARSI, ATP1A3, B3GNT6, BAAT, BAG2, BPI, BRSK2, BTBD16, BTNL8, C2orf72, C3orf70, C4BPA, C7orf57, C8G, C9, CACNB4, CALML5, CAMKV, CAPN12, CAPN6, CARD14, CASP5, CATSPERB, CCBE1, CCDC184, CCDC190, CCL20, CCL21, CCL24, CDH26, CDH4, CDX1, CEBPA, CEL, CELA2A, CFAP54, CFAP61, CFAP77, CFAP90, CFAP95, CGB5, CHRM1, CHRND, CIMIP1, CIMIP6, CITED1, CLCA2, CLCNKA, CLRN3, CLXN, COL11A2, COL28A1, COL4A6, COL8A1, CPA3, CPE, CPLX1, CPNE4, CPNE7, CPS1, CR2, CREB3L3, CSMD3, CSPG4, CST2, CWH43, CXCL10, CXCL13, CXCL9, CYGB, CYP3A7, DAPL1, DAW1, DDC, DLGAP1, DNAJC12, DPEP1, DPP10, DRC1, DRC7, DSC3, DSCAML1, DSG3, DZIP1L, EDA2R, EDARADD, EDN3, EEF1A2, ELAPOR1, EPHA3, EPHX2, ERBB4, EREG, ERICH3, EVPLL, EYA2, F2, F5, F7, FAM135B, FAM153A, FAM162B, FAM177B, FAM216B, FAM221B, FAM222A, FAT2, FCAMR, FCRL4, FFAR4, FGF11, FGF12, FGF13, FGFBP1, FGFBP3, FGL1, FMOD, FOXF2, FOXJ1, FRMD1, FXYD4, FYB2, G0S2, GALNT13, GALNT8, GARIN1B, GBA3, GC, GDF15, GFRA1, GJB6, GLDC, GLRA3, GLYATL1, GP2, GPAT2, GPD1, GPR87, GRIN1, GRIP2, GUCY2C, HABP2, HCAR2, HCAR3, HCN1, HDC, HES6, HLA-DQA2, HLA-DQB2, HMX3, HOXD10, HSPA6, HTR3A, HTR7, IDO1, IER3, IGF2, IL20RB, IL22RA2, INKA1, INSL4, IRX2, ISLR, ISX, ITIH2, ITIH4, ITLN1, ITM2A, IVL, IZUMO1, KANK4, KCNF1, KCNK10, KCNQ2, KCNQ3, KLF8, KLHDC7B, KLHL21, KLHL4, KLK1, KLK13, KLRF1, KRT14, KRT4, KRT5, KRT75, KRT81, KRTAP5-7, KRTAP5-8, LAIR2, LGALS7, LGALS7B, LGALS9B, LGALS9C, LHFPL3, LHFPL7, LIPK, LRRC19, LRRC26, LRRN4, LTBP2, LTF, LUZP2, LYPD3, MAT1A, MCOLN3, MEP1A, MESP1, MKX, MLXIPL, MMP9, MOGAT1, MOGAT3, MORN5, MS4A2, MSI1, MSMB, MT1A, MUC12, MUC19, MUC2, MUC3A, MYBPC1, MYH13, MYH4, MYH7, MYO1A, MYO7B, MYRFL, MYRIP, NALF2, NEB, NEURL1, NKX6-2, NLRP6, NLRP9, NRAP, NRSN1, NRTN, OCA2, OGDHL, OIT3, OLFML2A, OR10A4, OR52N4, ORM1, OTC, OVCH2, P2RX3, P2RY6, PADI3, PAMR1, PCDH18, PCDHA1, PCDHA11, PCDHA12, PCDHA13, PCDHA2, PCDHA6, PCDHA9, PCDHAC1, PCDHB1, PCDHGA4, PCDHGB1, PDIA2, PDK4, PDZK1, PEG10, PHF13, PHYHIPL, PKLR, PLA2G12B, PLA2G2A, PLA2G2F, PLA2G4F, PLD5, PLEKHD1, PLIN5, PODNL1, PON1, PON3, POSTN, PPIAL4G, PPP1R3G, PPY, PRLR, PRR16, PRR22, PSCA, PTCHD1, PTK7, RALYL, RGN, RRAD, RSPO2, S100A1, S100A2, S1PR3, S1PR5, SACK1A, SCGB1A1, SCN2A, SCN3A, SCUBE1, SDK2, SEMA3D, SEMG1, SERPINB13, SERPINB2, SERPINE2, SGSM1, SHC4, SHD, SI, SLC17A1, SLC17A4, SLC19A3, SLC1A3, SLC22A31, SLC26A9, SLC37A2, SLC38A11, SLC39A5, SLC6A19, SLC6A7, SLC7A9, SLC9A3, SLITRK6, SMC1B, SMIM1, SMOC1, SNCA, SNCG, SOAT2, SOX8, SPEF1, SPMIP6, SPSB1, SSTR1, STK33, SV2B, SVOPL, TAC1, TAC3, TAT, TBX10, TCERG1L, TECTB, TEKT1, TEKT2, TEKT3, TENM1, TERT, TEX11, TFF3, TGM3, TIMP3, TINAG, TLDC2, TLL2, TM4SF18, TM4SF5, TMC2, TMEM132B, TMEM179, TMEM253, TMEM40, TMPRSS11E, TNC, TNF, TNFRSF10C, TNFRSF11B, TNNT2, TNNT3, TOX2, TP63, TP73, TPPP2, TPSAB1, TPSB2, TRIM40, TRPC7, TRPM8, TSPEAR, TTLL2, TUBAL3, TWIST1, UGT2B7, UMODL1, UNC13A, USP17L7, VEPH1, VSNL1, VSTM4, VWA3A, WDR72, WNK2, WNK4, WNT11, WNT5A, ZBBX, ZBED2, ZDHHC11, ZNF114

Column: 41419_2022_4940_MOESM8_ESM.xlsx-DEG_PACA-US-ID
Caption: Dataset 5
Genes (1333): A1CF, A4GALT, A4GNT, AADAC, AADAT, ABAT, ABCA5, ABCB1, ABCC2, ABCC6, ABCG2, ABHD16B, ACADL, ACE2, ACKR3, ACMSD, ACP5, ACRBP, ACSM3, ACSS1, ACTBL2, ACTN1, ADAM12, ADAM8, ADAMTS12, ADAMTS15, ADAMTS16, ADAMTS4, ADAMTS7, ADAMTSL4, ADARB2, ADGRB2, ADGRB3, ADGRG2, ADGRV1, ADH1A, ADH1C, ADH6, ADM, ADORA2B, ADRA1B, AEBP1, AFAP1, AFF3, AGMAT, AGRN, AGTRAP, AHNAK2, AKAP7, AKR1C4, AKR1E2, ALB, ALDH1A1, ALDH1A3, ALDH3A2, ALDH5A1, ALDOB, ALDOC, ALOX5AP, ALPK2, ALPP, AMDHD2, AMER3, AMIGO2, AMY1A, AMY2A, AMY2B, ANGPTL2, ANKEF1, ANKRD1, ANKRD45, ANKS1B, ANKS4B, ANLN, ANOS1, ANPEP, ANTXR1, ANXA1, ANXA4, ANXA8, ANXA8L1, AOC3, AOX1, AP3B2, APCDD1L, APLP1, APOBEC1, APOE, APOH, AQP12B, AQP3, AQP8, AQP9, AREG, ARFGEF3, ARHGAP23, ARHGAP44, ARL4C, ARL4D, ARL9, ARSI, ARSL, ART3, ARX, ASNS, ASPNAT, ASRGL1, ASXL3, ATOH1, ATP13A4, ATP2A3, ATP2B2, ATRNL1, AVPI1, AXL, B3GALT2, B4GALT5, B9D1, BAAT, BAG3, BAIAP2, BARX1, BASP1, BCAR3, BCDIN3D, BCL9L, BEAN1, BEND3, BEND4, BEX5, BGN, BHLHA15, BHLHE40, BIRC7, BLNK, BMP1, BNC2, BPIFB2, BRI3BP, BSN, BST2, BTBD16, C12orf57, C12orf75, C17orf100, C1QTNF3, C1QTNF6, C1orf53, C21orf58, C2CD4A, C2CD4B, C2orf72, C5, C5AR1, C5AR2, C6, C6orf141, C8G, CA14, CA2, CA4, CACNA1B, CACNA1D, CACNA1I, CACNA2D2, CADPS, CALML3, CALN1, CALU, CAPN6, CAPS2, CARMIL3, CASP14, CATSPER1, CATSPERB, CAV1, CAVIN1, CBS, CBX2, CCDC110, CCDC141, CCDC150, CCDC181, CCDC198, CCDC39, CCDC85B, CCKBR, CCL15, CCL18, CCL26, CCN1, CCN2, CCN4, CCN5, CCR2, CCR6, CD109, CD177, CD1E, CD24, CD276, CD40LG, CD70, CD80, CD82, CDA, CDCA5, CDCP1, CDH10, CDH11, CDH13, CDH2, CDH22, CDH3, CDKL1, CDKN2A, CDKN2D, CDX2, CEACAM19, CEBPB, CEL, CELA2A, CELA2B, CELA3A, CELA3B, CELF3, CELF4, CELSR1, CEMIP, CERCAM, CERS4, CES1, CFAP20DC, CFAP44, CGB2, CGB7, CHI3L2, CHRNA3, CHRNB2, CHST11, CHST15, CHST5, CHST6, CHST8, CHST9, CHSY1, CHSY3, CILP2, CIMIP2C, CIROZ, CITED1, CLCA1, CLCN5, CLDN4, CLEC11A, CLGN, CLMP, CLPS, CLPSL1, CLRN3, CLTCL1, CLU, CMKLR2, CMPK2, CMTM3, CMTM7, CNN2, CNTD1, CNTN3, COCH, COL11A1, COL12A1, COL17A1, COL1A1, COL1A2, COL24A1, COL26A1, COL27A1, COL3A1, COL5A1, COL5A2, COL5A3, COL6A1, COL6A2, COL6A3, COL8A1, COL8A2, COLEC12, COLGALT1, COQ8A, CORO6, COX6B2, CP, CPA1, CPA2, CPAMD8, CPB1, CPS1, CPTP, CPZ, CRABP2, CREB3L3, CREB3L4, CRH, CRISP2, CRISP3, CRISPLD2, CRYBG2, CSF2, CSPG4, CST4, CTF1, CTHRC1, CTNND2, CTRB1, CTRB2, CTRC, CTRL, CTSD, CTSK, CTSL, CTSV, CTSZ, CTTNBP2, CUX2, CUZD1, CX3CL1, CX3CR1, CXCL17, CYFIP2, CYP24A1, CYP2C8, CYP39A1, CYP4A11, CYP4X1, DACH1, DACT3, DAPL1, DCDC2, DCHS1, DCP1B, DDC, DDIT4, DDO, DEFA5, DEFA6, DGKB, DHRS3, DIPK1B, DIPK1C, DIRAS1, DIRAS2, DIRAS3, DKK3, DLGAP1, DMRTC1B, DNAH6, DNAH9, DNAJB5, DNAJC12, DNAJC22, DNALI1, DNASE1, DNASE1L3, DPEP1, DPP10, DPP4, DPY19L2, DPYSL3, DRC3, DSCAM, DSCAML1, DSG3, DUSP26, DUSP5, DUSP7, DVL1, DYRK4, EDN3, EFEMP2, EFNA5, EFS, EGF, EGR3, EHBP1L1, EHD1, EHD2, ELAPOR1, ELOVL2, EMILIN1, EML5, EML6, EMP1, EMP3, ENAM, ENO1, ENO2, EPB41L4B, EPHA2, EPHA4, EPHA7, EPHB1, EPHB2, EPHX2, EPHX4, EPSTI1, EPYC, ERC1, EREG, ERMN, ERO1A, ERO1B, ERP27, ESPN, ESRRG, ETNK1, EVA1B, EYA2, F11, FABP3, FAM117A, FAM131C, FAM135B, FAM149A, FAM163A, FAM169A, FAM174B, FAM177B, FAM180A, FAM20C, FAM222A, FAM47E, FAM78B, FAM86B1, FAP, FAT3, FBLN2, FBN3, FBXL14, FBXL16, FBXL7, FBXO16, FBXO32, FCGBP, FCGR2A, FER, FGD5, FGF12, FGF2, FGF7, FGFR3, FGFR4, FGL1, FHIT, FHOD3, FIBIN, FKBP10, FKBP11, FLNA, FLNC, FLT3, FN1, FNDC1, FNDC11, FOLR1, FOSL1, FOSL2, FOXA2, FOXD2, FOXI1, FPR2, FRAS1, FREM2, FRMD6, FRMPD1, FSCN1, FSTL1, FSTL4, FTH1, FXYD2, FYB2, FZD1, FZD3, G0S2, G6PC1, GABRB3, GAD2, GADD45B, GALNT4, GALNT8, GAMT, GAS1, GAS2, GAS2L3, GAST, GATA3, GATM, GBA3, GC, GCH1, GCK, GCNT4, GEM, GFI1, GFPT2, GFRA1, GFRA3, GGN, GHRL, GIMAP7, GJA1, GJB2, GJC2, GJD2, GKAP1, GLI3, GLIS2, GLS2, GLYCTK, GMDS, GNA15, GNAZ, GNB3, GNG4, GNMT, GP2, GPA33, GPC1, GPC6, GPD1, GPHA2, GPR142, GPR160, GPR176, GPR183, GPR68, GPT2, GPX3, GRAP2, GRB14, GREB1L, GREM1, GRHL1, GRIA2, GRIA4, GSDMC, GSDME, GSTA2, GUCA2A, GUCY2C, GXYLT2, H1-0, H2AC18, H2BC11, H2BC21, HAL, HAP1, HAS1, HAS2, HBEGF, HCAR2, HCFC1R1, HECW1, HELZ2, HEPACAM2, HES4, HES6, HHEX, HHIP, HIC1, HID1, HILPDA, HIP1R, HK2, HLA-DOB, HLX, HMGCLL1, HMGN5, HMOX1, HNF1A, HNF4G, HOGA1, HOMER2, HOMER3, HOOK1, HOXA3, HOXD1, HPN, HRH1, HS3ST2, HS6ST3, HSD17B6, HSF2BP, HSPA1A, HSPA2, HTRA1, HTRA3, ICAM1, ICAM5, IER5L, IFI30, IFI6, IGFBP2, IGFBP3, IGFL2, IGFN1, IGLON5, IGSF11, IL11, IL17RB, IL1RAP, IL20RB, IL4I1, IL6, IL6R, IMPA2, INA, INHBA, INHBB, INPP4B, INPP5J, INSC, INSM1, IPCEF1, IQGAP2, IRAK2, IRX2, ISG15, ISL1, ISLR, ISM1, ITGA11, ITGA3, ITGA5, ITGB3, ITGB5, ITLN1, ITM2A, ITPKC, ITPR2, ITPRIP, JCHAIN, JPH1, KCNA6, KCNB2, KCND2, KCNE4, KCNF1, KCNH3, KCNJ11, KCNJ15, KCNJ16, KCNJ3, KCNJ6, KCNK10, KCNK13, KCNK3, KCNMB2, KCNMB4, KCNN4, KCNQ5, KIAA0319, KIF12, KIF19, KIF1A, KIF21A, KIF26B, KIF5C, KIF7, KIRREL2, KL, KLF6, KLHDC7B, KLHL13, KLHL21, KLHL32, KLHL41, KLK1, KLK12, KLK5, KLKB1, KREMEN2, KRT17, KRT222, KRT23, KRT4, KRT6B, KSR2, KY, KYAT1, L3MBTL4, LAMA4, LANCL3, LARP6, LAX1, LCOR, LDAF1, LGALS1, LGALS2, LHFPL4, LIAT1, LIF, LIPT2, LMCD1, LOX, LOXL1, LOXL2, LOXL3, LPCAT2, LRFN4, LRP1, LRRC15, LRRC17, LRRC19, LRRC2, LRRC32, LRRC36, LRRC46, LRRC8A, LRRN3, LTBP1, LTBP3, LURAP1, LUZP2, LY6E, LY6G5C, LYPD2, MAB21L2, MAFF, MAMSTR, MAP3K8, MAP6D1, MAP7D1, MAPK15, MAPK8IP1, MAPT, MARVELD1, MAT1A, MATN2, MBOAT4, MCOLN2, MCOLN3, MCTP2, MDH1B, MEDAG, MEGF6, MELTF, MEP1A, METRNL, MFAP2, MFSD6L, MICAL2, MICU3, MISO1, MLLT11, MLXIPL, MMP11, MMP13, MMP14, MMP17, MMP19, MMP2, MMP23B, MN1, MNX1, MPC2, MPP7, MPV17L, MRC2, MRGPRF, MROH6, MS4A8, MT1F, MT1G, MT1H, MT2A, MTARC1, MTCL3, MTERF2, MTMR7, MUC16, MUC2, MUC21, MUC5B, MX1, MX2, MXRA5, MXRA8, MYB, MYCL, MYCN, MYLK2, MYO1A, MYO3A, MYOF, MYOM1, MYRIP, NAB2, NALF2, NAT1, NAT16, NBL1, NCAM1, NDE1, NDUFA9, NEB, NEFM, NEURL1, NFATC1, NFATC4, NFIL3, NHLRC1, NID2, NKAIN4, NKX6-1, NLGN2, NME5, NMNAT3, NOD2, NOL4, NOP2, NOSTRIN, NOX4, NPHS1, NR0B1, NR1D1, NR1H4, NR4A1, NR4A3, NR5A2, NRCAM, NRG4, NRIP3, NRL, NRN1, NRP2, NTF4, NTM, NTNG2, NTS, NTSR1, NUAK2, NUCB2, NUDT10, NUGGC, NXN, ODC1, OGDHL, OLFM1, OLR1, ONECUT2, OSCAR, OSM, OSR1, OTC, P2RX1, P2RY13, P4HA1, P4HA3, PACRG, PACSIN1, PAH, PAIP2B, PAK3, PALM, PANX1, PANX2, PARM1, PAX6, PCDH1, PCDH7, PCDHA5, PCDHGB1, PCDHGB4, PCDHGB5, PCK1, PCOLCE, PCOLCE2, PCP4, PCSK1, PCSK5, PDCD4, PDGFA, PDIA2, PDK4, PDLIM3, PDLIM4, PDLIM7, PDPN, PDZK1, PEDS1, PER1, PER3, PERM1, PFKP, PGAM4, PHF13, PHF21B, PHYHIPL, PI3, PIM1, PIPOX, PKD1L2, PLA2G1B, PLA2G2D, PLA2R1, PLAAT2, PLAAT3, PLAAT4, PLAT, PLAU, PLAUR, PLCB1, PLCXD2, PLCXD3, PLD1, PLEKHG4B, PLEKHG5, PLEKHN1, PLIN5, PLK3, PLOD1, PLOD2, PLPP4, PLPPR3, PLXNA1, PM20D1, PMP22, PNLIP, PNLIPRP1, PNLIPRP2, PODNL1, POGLUT2, PON1, POSTN, PPFIA2, PPFIA4, PPL, PPP1R13L, PPP1R15A, PRDX4, PRKCQ, PRLR, PRODH2, PRR19, PRRX1, PRSS1, PRSS22, PRSS23, PRSS27, PRSS3, PSCA, PTF1A, PTGDR2, PTGER4, PTGES, PTGS2, PTHLH, PTK7, PTPN14, PTPRN2, PTPRU, PXDN, PYGB, QRICH2, RAB23, RAB31, RAB39B, RAB3D, RAB3IP, RAD52, RADX, RAI14, RALYL, RAP1GAP2, RAPGEF4, RASA4, RASGRF2, RBPJL, RBPMS2, RDH12, REEP6, REG1A, REG1B, REG3A, REG3G, REG4, RELN, RELT, RENBP, REP15, RET, RETN, RFLNB, RGCC, RGS1, RGS16, RHBDL3, RHCG, RHEBL1, RHOD, RIC8B, RIMBP2, RIMS1, RND3, RNF186, RNF39, ROR2, RP1L1, RPH3AL, RPL22L1, RPL39L, RPL9, RPS26, RPS6KA6, RRAD, RSAD2, RTEL1, RTL8C, RUNDC3B, RUNX2, RYR1, S100A1, S100A4, S100A9, S1PR5, SAA1, SACK1A, SACK1F, SAMD3, SAMD9, SAPCD1, SARDH, SCARF2, SCD5, SCG3, SCGB2A1, SCGB3A1, SCML2, SCML4, SCN3A, SCN3B, SCN8A, SCT, SCUBE3, SDC1, SDK2, SDS, SEC11C, SEC16B, SEMA3C, SEMA3D, SEMA6A, SERPINA1, SERPINA3, SERPINA6, SERPINB7, SERPINE1, SERPINH1, SERPINI2, SERTAD1, SERTAD2, SERTAD3, SGSM1, SH3GL2, SH3PXD2B, SH3TC1, SH3TC2, SHANK1, SHISA7, SIGLEC1, SIK1, SIRT4, SIX1, SIX4, SKI, SLAIN1, SLC11A1, SLC13A2, SLC15A3, SLC16A10, SLC16A12, SLC16A3, SLC16A6, SLC17A4, SLC18A1, SLC18A2, SLC19A3, SLC1A2, SLC20A1, SLC22A23, SLC22A5, SLC25A34, SLC25A53, SLC27A2, SLC29A4, SLC2A1, SLC2A14, SLC2A2, SLC2A3, SLC30A2, SLC30A8, SLC35F3, SLC37A2, SLC37A4, SLC38A11, SLC38A4, SLC39A5, SLC3A1, SLC43A1, SLC4A10, SLC4A4, SLC4A8, SLC5A9, SLC6A16, SLC6A17, SLC6A4, SLC75A1, SLC7A9, SLC8A3, SLCO1B3, SLCO4A1, SLCO4C1, SLIT1, SLITRK2, SMIM24, SMIM3, SMOC1, SNAI1, SNAI2, SNAP25, SNAP91, SNCB, SNCG, SOCS3, SOCS7, SORCS2, SOWAHA, SOX11, SOX2, SOX6, SOX7, SPAG6, SPATA6L, SPEF2, SPHK1, SPIB, SPIN4, SPINK1, SPINK4, SPINT1, SPOCD1, SPOCK1, SPON2, SPRR1A, SPSB1, SPTB, SPTBN2, SRCIN1, SSR4, ST18, ST3GAL4, ST6GALNAC1, ST6GALNAC3, ST6GALNAC5, ST8SIA2, ST8SIA3, STAB2, STC1, STON1, STXBP1, STXBP5L, STXBP6, SULF1, SULF2, SUOX, SUSD2, SUSD4, SV2B, SVOP, SYBU, SYCN, SYN2, SYNGR1, SYNGR3, SYT9, TACR1, TAFA5, TCEA3, TCEAL2, TCF7L1, TDRD1, TDRP, TENM1, TENT5A, TENT5C, TEX11, TGFB1I1, TGFB2, TGM2, THBD, THBS1, THBS2, THEMIS, THEMIS2, TIGAR, TIMP2, TIMP3, TINAG, TINAGL1, TIPE3, TLCD4, TLR10, TM4SF19, TM4SF5, TMED6, TMEFF1, TMEM121B, TMEM132A, TMEM132D, TMEM151B, TMEM156, TMEM158, TMEM163, TMEM200A, TMEM200B, TMEM220, TMEM236, TMEM240, TMEM45A, TMEM52, TMEM61, TMEM97, TMOD1, TMT1A, TMT1B, TNFAIP2, TNFAIP6, TNFRSF11A, TNFRSF12A, TNFRSF17, TNFRSF6B, TNFSF4, TNFSF9, TNNT1, TNNT2, TOP6BL, TOX, TP73, TPD52, TPM2, TPSG1, TREM1, TRIM29, TRIM50, TRIM9, TRMT9B, TRPA1, TRPM3, TRPS1, TRPV4, TSHZ3, TSKU, TSPAN12, TSPAN13, TSPAN2, TSPAN33, TSPAN4, TSPAN5, TSPEAR, TTC39A, TTC9, TTLL6, TTYH1, TUBB3, TUSC3, TWIST1, TWIST2, TYMP, UBASH3A, UBASH3B, UBTD1, UBXN10, UGT2B15, UNC13A, UNC13B, UNC5B, UNC5CL, UNC79, UNC80, UNC93B1, UPK3B, UPP1, USP45, VASN, VGLL3, VIM, VIPR1, VSTM2A, VTN, VWA2, VWA7, VWDE, WDR17, WDR86, WFDC2, WNK4, WNT2, WSCD1, WT1, XBP1, XDH, XIRP1, ZCCHC18, ZFP2, ZFP3, ZG16, ZGLP1, ZKSCAN1, ZNF253, ZNF365, ZNF396, ZNF429, ZNF469, ZNF491, ZNF493, ZNF497, ZNF594, ZNF596, ZNF658, ZNF683, ZNF711, ZSCAN5A
